Paper: PMC4488395
Gene lists read by software from the paper's tables and supplementary files (Rummagene). Names were converted to human gene symbols, whatever the organism studied; row order is not kept.

Column: pone.0131819.s003.xlsx-sheet1-gene_name
Caption: (P < 0.003; log-fold-change ≥1.5) in the epithelial cells of asthmatic and non-asthmatic patients (**S2 Table**)  Mapped reads.Raw and filtered (QC) reads mapped to the human genome and transcriptome, microbial reads and bacterial reads mapped to the NCBI-NR database with a bit-score ≥50.(XLSX)  Click here for additional data file
Genes (468): A2M, ABHD17B, ACKR3, ADAM19, ADAMTS9, ADGRE2, ADGRF4, ADRB2, AEN, AIF1, AKAP12, ALOX5, AMMECR1L, AMOTL2, ANKRD44, APBB1IP, APOBR, APOE, AREG, ARG2, ARHGAP15, ARHGAP25, ARHGAP4, ARHGAP9, ARID3B, ARL5B, ARRDC2, ATF3, ATG16L2, AVPI1, BACH2, BAG3, BCAR3, BCL10, BCL2A1, BHLHE41, BIN2, BIRC3, BMP2, C11orf68, C11orf96, C15orf62, C1QC, C1orf116, C2CD4A, CA1, CAMSAP2, CAPN14, CAVIN2, CCL20, CCN1, CCR1, CD14, CD163, CD274, CD300E, CD55, CD86, CDC42EP4, CDKN1A, CDKN1C, CDKN2AIP, CDR2, CEMIP, CEMIP2, CFP, CHST11, CISH, CLCF1, CLDN4, CLDND1, CLK1, CNKSR3, CORO1C, COTL1, CPA4, CPVL, CR1, CREB5, CRISPLD2, CRY1, CSF2RB, CSF3, CTSV, CXCL2, CXCL6, CXCR1, CXCR2, CYBB, CYCS, CYP1A1, CYP3A43, CYP3A5, CYTH4, DAPP1, DGAT2, DKK1, DNAH17, DNAJB1, DOCK11, DOCK2, DPEP2, DSG3, DUSP10, DUSP14, DUSP5, DUSP7, DYRK3, DYSF, EDN1, EDN2, EFNB2, EIF4A3, ELOVL7, EMP1, ENTPD1, EPDR1, EPGN, EPHA2, EREG, ERRFI1, ETS1, ETS2, F2RL1, F5, FCGR3B, FCHO1, FERMT2, FFAR2, FFAR3, FGD3, FGFBP1, FGFR1, FHIP1A, FLI1, FOSB, FOSL1, FOXQ1, FPR1, FPR3, FRMD6, FST, FSTL3, FYB1, FZD7, GADD45A, GALNTL6, GAS2L3, GATA6, GCA, GDA, GEM, GIMAP4, GJB2, GJB3, GJB6, GLT1D1, GMFG, GPR87, GRAMD2B, GRHL3, HAL, HBEGF, HCK, HIVEP2, HLX, HMOX1, HPX, HRH1, HRH2, IER5, IFFO2, IFITM2, IFNLR1, IGF2BP2, IKZF1, IL1A, IL1RN, IL33R, IL36G, IL6, INPP1, INPP5D, INSIG1, INTS6, IRAK2, ISG15, ISG20, ITGA2, ITGA6, ITGAL, ITGAM, ITGB2, ITPKC, IVL, JAG1, JAK3, JAML, JUN, KBTBD8, KCNJ15, KIAA0040, KLF10, KLF12, KLF6, KLF9, KLHDC7A, KLHL21, KLK13, KLK9, KRT16, KRT17, KRT23, KRT24, KRT5, KRT6A, KRT6B, LAIR1, LAPTM5, LAT2, LBH, LCP1, LDLR, LETM2, LGALSL, LIF, LILRB1, LIN7A, LINGO3, LMNA, LMNB1, LRRC4, LRRC8C, LRRC8E, LRRK2, LSAMP, LTB, LURAP1L, MAFF, MAP3K8, MAPK6, MAPRE2, MB21D2, MED17, MEGF6, MFHAS1, MIER3, MME, MMP25, MNDA, MOSMO, MRC1, MS4A6A, MS4A7, MSR1, MSX2, MUC5B, MYBPC3, MYBPHL, MYC, MYCL, MYO1F, NAB1, NAIP, NCF1, NCF4, NCKAP1L, NCOA7, NDRG1, NECTIN3, NEDD4L, NEDD9, NET1, NFAM1, NFE2, NIPAL1, NLRP12, NR4A1, NRARP, NRIP3, OASL, OCLN, ODC1, OTOP3, OVOL1, OXER1, OXSR1, PADI2, PARD6B, PARVG, PCDH17, PCDH9, PDE3B, PDE4B, PDGFA, PDK4, PECAM1, PFKFB4, PHACTR3, PHLDA1, PIGA, PIM1, PIP4P2, PIP5K1A, PKP1, PLAU, PLCB2, PLK2, PLS3, PMAIP1, PNP, PNPLA8, PNRC2, PPM1D, PPP1R15A, PPP1R15B, PRDM1, PREX1, PRKCB, PROK2, PSTPIP1, PTGER4, PTPRC, PXDC1, RAB11FIP1, RAC2, RAP2B, RAPSN, RASEF, RASGRP3, RASGRP4, RASSF2, RASSF9, RBM20, RCOR1, RCSD1, RFLNB, RGCC, RGS14, RGS18, RGS2, RHCG, RHOB, RHOV, RIPOR2, RNASE1, RND1, RND3, RNF223, RORA, RRAGC, RUBCNL, S100A10, S100A12, S100A2, S100A7, S1PR4, SACK1G, SALL4, SAMD4A, SASH3, SDS, SELL, SELPLG, SEMA7A, SERPINB1, SERPINB2, SERPINB5, SERPINB8, SERPINB9, SERPINE1, SERTAD1, SERTAD2, SFN, SGMS2, SH2D3C, SHISA2, SIK1, SIRPB2, SIRT1, SKAP2, SLC19A2, SLC20A1, SLC22A15, SLC22A16, SLC25A25, SLC26A9, SLC38A2, SLC8A1, SMOX, SNAI2, SNX10, SNX16, SNX9, SOCS6, SOWAHB, SOWAHC, SOX4, SP6, SPAG9, SPI1, SPOCD1, SPRR1A, SPRR1B, SPRR2A, SPRR2D, SPRR2E, SPRR2F, SPRY4, SPSB1, SRF, ST3GAL2, STAB1, STK17A, STX11, STX1A, TAF4B, TAGAP, TBC1D10C, TCIM, TENT5A, TES, TGFBI, TGIF1, THEMIS2, TIAM1, TICAM1, TIMP3, TIPARP, TJP1, TLE1, TLNRD1, TLR1, TLR6, TLR8, TM4SF1, TMEM272, TNFAIP3, TNFRSF10B, TNFSF13B, TOB2, TPRA1, TRIB1, TRPV3, TSC22D1, TSC22D3, TUBA1C, TUBB2A, TXNDC8, TXNRD1, UBC, UBTD2, UNC13D, UPP1, USP12, USP38, VCAN, VNN2, WAS, WEE1, WIPF1, YOD1, ZBTB21, ZBTB43, ZC3H12C, ZNF267, ZNF750, ZXDB
